Paper: PMC11367782
Source: Rummagene, which extracts columns of genes from supplementary tables. Genes are given as human symbols even where the study used another organism, and not in the table's order.

Column: 13045_2024_1599_MOESM6_ESM.xlsx-Sheet1-Unnamed_10
Genes (19): ACTB ALB ATP5F1B CROCC2 DCD DSG1 DSP EEF1A2 HRNR JUP KLHL8 LTF LYZ PELP1 RPL4 SNX2 TUBA3D TUBB2A WDR18

Column: 13045_2024_1599_MOESM7_ESM.xlsx-Sheet1-GEPIA2-METTL16_Similar_Genes_TOP100
Genes (81): AP4M1 ATIC BACC1 BANF1 BCL7C BUD31 CCDC12 CERS5 CNTROB COPS3 COPS9 CTDNEP1 DCTN1 DGUOK DNAJC7 DPM2 DROSHA DYNLRB1 EIF4A1 EMC6 FAM161B FBH1 GABARAP GPS2 GTF3C1 HSPB1 ILKAP INAFM1 ITFG2 ITPA LSM7 LUC7L MAN2B1 MAP1S MYG1 MYL6B MZT2A NAA38 NUDT1 NUP214 NVL OVCA2 PARL PELP1 PFDN5 PFN1 PKMYT1 POLD1 POLR2H PPP2R1A PRPF8 PSMB6 PSMG3 RBPJ RFXANK RNASEK RNF167 RPL35 RPLP2 SARNP SARS2 SENP3 SGSM2 SLC61A1 SNRPA SRRM2 SRRT STX8 SUPT5H TAX1BP3 TIMM22 TMSB10 TRAPPC1 TSSC4 TUBGCP2 WDR46 WDR70 WRAP53 ZFAND2B ZNF317 ZNF580

Column: 13045_2024_1599_MOESM7_ESM.xlsx-Sheet1-Ferroptosis_signature
Genes (40): ACSL1 ACSL3 ACSL4 ACSL5 ACSL6 ALOX15 ATG5 ATG7 CP CYBB FTH1 FTL FTMT GCLC GCLM GPX4 GSS HMOX1 LPCAT3 MAP1LC3A MAP1LC3B MAP1LC3C NCOA4 PCBP1 PCBP2 PRNP SAT1 SAT2 SLC11A2 SLC39A14 SLC39A8 SLC3A2 SLC40A1 SLC7A11 STEAP3 TF TFRC TP53 VDAC2 VDAC3
